Paper: PMC8460888
Gene lists read by software from the paper's tables and supplementary files (Rummagene). Names were converted to human gene symbols, whatever the organism studied; row order is not kept.

Column: cro-0014-1194.nxml--Gene
Caption: of mTOR pathway genes revealed variants in several genes associated with mTOR signaling (Table **1**)  Gene variants identified in WES analysisGenes in the mTOR pathwayEIF3BPIK3C2GPRKD3DGKZINSRPIK3R2Genes frequently altered in RCCVHLPBRM1KDM5CKDM3AARID4A
Genes (11): PRKD3 DGKZ INSR ARID4A KDM5C VHL PIK3R2 PIK3C2G PBRM1 EIF3B KDM3A
